Paper: PMC3020632
Source: Rummagene, which extracts columns of genes from supplementary tables. Genes are given as human symbols even where the study used another organism, and not in the table's order.

Column: 1471-2148-10-238.nxml--Partitions
Caption: The overall sequence divergence of mtgenome between the unisexual sample JPB**3**  Sequence pairwise divergence of 18 genes/regions of mtgenome between the unisexual sample JPB39932 and A. barbouri JPB34342Overall12s16sND1ND2COICOIIATP8ATP6COIIIND3ND4LND4ND5ND6CYT-BIntergenic spacerControl regiontRNAs
Genes (12): MT-ATP6, MT-ATP8, MT-CO1, MT-CO2, MT-CO3, MT-ND1, MT-ND2, MT-ND3, MT-ND4, MT-ND4L, MT-ND5, MT-ND6
